Gene lists read by software from the paper's tables and supplementary files (Rummagene). Names were converted to human gene symbols, whatever the organism studied; row order is not kept.

Genes (7): FAM149B1 FANCC GAPDH IGF1 ROPN1L TRHR TTN
Column: ol-22-05-13050.nxml--Name
Caption: primer sequences used for the qPCR of the lncRNAs and mRNAs are listed in **Table I**  Primer sequences used for lncRNAs and mRNAs in reverse transcription-quantitative PCRENST00000608897.1ENST00000444196.1ENST00000608741.1XR_242163.1ENST00000505196.1ENST00000498032.1ROPN1LFANCCFAM149B1TRHRIGF1TTNGAPDH

Paper: PMC8488333
